Paper: PMC6762211
Gene lists read by software from the paper's tables and supplementary files (Rummagene). Names were converted to human gene symbols, whatever the organism studied; row order is not kept.

Column: pgen.1008003.s004.xlsx-Sheet1-Unnamed_5
Caption: 17 previously identified body size loci only two (CFA3:62 and CFA12:33) were not significant (**S2 Table**)  P-values for body size GWAS QTLs.Values are shown for individual sex-corrected weight, male breed-average weight, and male breed-average height phenotypes with array genotypes and the imputed panel. Potentially novel body size loci are shown in bold.(XLSX)  Click here for additional data file
Genes (14): BMP3, FGF4, GHR, HMGA2, IGF1, IGF1R, IGF2BP2, IGSF1, LCORL, MITF, SMAD2, SMOC2, STC2, TBX19
